Source: Rummagene, which extracts columns of genes from supplementary tables. Genes are given as human symbols even where the study used another organism, and not in the table's order.

Genes (10): ATP5PF, F10, F11, F12, F2, F3, F5, F7, F8, F9
Column: 41467_2020_15184_MOESM5_ESM.xlsx-4_C_DSSO_CSMs-File_ID
Caption: stromal gap, we applied XL-MS using two complementary crosslinking reagents (disuccinimidyl sulfoxide, DSSO; and 1-ethyl-**3**)  Supplementary Data 3

Paper: PMC7069969
